Source: Rummagene, which extracts columns of genes from supplementary tables. Genes are given as human symbols even where the study used another organism, and not in the table's order.

Genes (5): BAG6 C6orf47 CLIC1 GPANK1 PRB3
Column: viruses-16-00511.nxml-Table_2-Group

Paper: PMC11053622
